Paper: PMC11783761
Gene lists read by software from the paper's tables and supplementary files (Rummagene). Names were converted to human gene symbols, whatever the organism studied; row order is not kept.

Column: 12967_2025_6092_MOESM1_ESM.docx-0-Gene
Genes (14): ATM, BRCA1, BRCA2, CDKN2A, CSF1R, FGFR1, MSH6, NF1, NOTCH1, PTCH1, PTEN, RB1, SMAD4, TP53
